Source: Rummagene, which extracts columns of genes from supplementary tables. Genes are given as human symbols even where the study used another organism, and not in the table's order.

Genes (5): KRT4, KRT5, KRT7, KRT1, KRT10
Column: pone.0226841.s004.xlsx-Sheet1-S2_Table_Dengue_related_Baidu_search_terms_that_were_finally_selected
Caption: and those correlations without statistical significance (P > 0.05). 11 keywords were left finally (**S2 Table**)  Dengue related Baidu search terms that were finally selected.(XLSX)  Click here for additional data file

Genes (14): KRT17, KRT14, KRT1, KRT19, KRT5, KRT4, KRT18, KRT9, KRT10, KRT15, KRT16, KRT7, KRT20, KRT3
Column: pone.0226841.s003.xlsx-Sheet1-S1_Table_Search_keywords_from_Baidu_Index_website_used_in_this_study
Caption: the omission of main terms [40]. Typing original terms, we obtained 40 related keywords (**S1 Table**)  Search keywords from Baidu index website in this study.(XLSX)  Click here for additional data file

Genes (13): KRT38, KRT36, KRT40, KRT25, KRT39, KRT37, KRT26, KRT23, KRT32, KRT31, KRT24, KRT34, KRT27
Column: pone.0226841.s003.xlsx-Sheet1-Unnamed_3

Paper: PMC6936853
